Source: Rummagene, which extracts columns of genes from supplementary tables. Genes are given as human symbols even where the study used another organism, and not in the table's order.

Genes (53): GPR37L1 ATL1 MLANA ZPBP2 SLC6A13 EDN3 COMTD1 MSLN SPATA17 EDA2R NUDT1 ANXA10 ACSBG1 GPNMB DCDC2 CHADL POU1F1 HEBP2 SMAD1 CRP TMEM171 SHANK2 PRELID3B TUBB1 SGCZ PDSS2 CFAP161 SPEF2 TYRP1 SSTR3 OCA2 RAP1GAP DCT CDH18 FAM169A OTOF EXOC3L1 MGAT5B PMEL AKR1D1 PSMB6 CFAP65 CHGB AGR3 IQUB IFT81 NEU4 PFKFB4 PLEKHA3 SLC9A5 S100A1 DPP10 AMER2
Column: Table_2.XLSX-Sheet1-Unnamed_14
Caption: 165 downregulated genes in the SF group relative to those in the WL group (**Supplementary Table 2**)  Click here for additional data file

Paper: PMC9633115
